Source: Rummagene, which extracts columns of genes from supplementary tables. Genes are given as human symbols even where the study used another organism, and not in the table's order.

Genes (10): F3, F10, F7, F11, F8, ATP5PF, F5, F12, F9, F2
Column: pharmaceutics-11-00275.nxml--Formulations
Caption: flask [11]. Then, various amounts of the carrier (mannitol or Aerosil), as shown in **Table 1**  Experimental runs, independent variables, and measured responses of the D-optimal experimental design for the IFN formulationsF1299.4 ± 10.4F2354.8 ± 6.5F3F4F5F6F7F8F9264.7 ± 12.4F10351.2 ± 3.5F11F12F13219.4 ± 7.0F14

Paper: PMC6631901
